Paper: PMC10098147
Source: Rummagene, which extracts columns of genes from supplementary tables. Genes are given as human symbols even where the study used another organism, and not in the table's order.

Column: Table_2.xlsx-Sheet1-Gene
Caption: validated in line with HPM. A total of 36 angiogenesis-related genes were obtained ( **Supplementary Table 2**)  Angiogenesis-associated genes  Click here for additional data file
Genes (36): LUM, S100A4, PDGFA, FGFR1, VCAN, PRG2, CXCL6, CCND2, COL5A2, APOH, FSTL1, NRP1, POSTN, SERPINA5, MSX1, VAV2, COL3A1, SLCO2A1, ITGAV, PTK2, LRPAP1, THBD, JAG1, STC1, VEGFA, LPL, OLR1, VTN, JAG2, APP, SPP1, PF4, TIMP1, KCNJ8, TNFRSF21, PGLYRP1

Column: Table_4.xlsx-Sheet1-id
Caption: constructed and validated in the same way as HPM ( Supplementary Figures 4A–D ; **Supplementary Table 4**)  Construction of HAPM  Click here for additional data file
Genes (7): LY6D, KIF23, SEC31B, MMP3, SERPINB7, LRP3, KRT13

Column: Table_1.xlsx-Sheet1-genes
Caption: After reviewing literature, we obtained a total of 200 hypoxia-associated genes ( **Supplementary Table 1**)  Hypoxia-associated genes  Click here for additional data file
Genes (200): SCARB1, DCN, ENO1, PPFIA4, AK4, SLC25A1, CHST3, FBP1, TGM2, GPI, TPST2, ALDOB, IGFBP1, AMPD3, LDHA, NDST1, CA12, STC1, ATP7A, CAV1, NFIL3, FOXO3, WSB1, PLIN2, CAVIN3, CHST2, ERO1A, CP, BCAN, IDS, TES, MXI1, KDM3A, ISG20, ALDOC, NR3C1, HMOX1, DTNA, P4HA2, ADM, GAA, TGFBI, PYGM, B4GALNT2, CCN5, SELENBP1, IL6, GAPDHS, TMEM45A, DDIT4, HEXA, PRKCA, LOX, CCNG2, STC2, ADORA2B, TPD52, SLC2A1, TNFAIP3, MT1E, VLDLR, IER3, DDIT3, ALDOA, PCK1, NAGK, HAS1, HACL2, SERPINE1, PDGFB, LDHC, GYS1, PKLR, CDKN1A, SDC2, PGM2, PRDX5, IRS2, CCN2, EGFR, NDRG1, FOSL2, BNIP3L, PKP1, RORA, NCAN, SDC4, CASP6, GBE1, CCN1, LXN, CXCR4, JMJD6, BGN, JUN, PFKFB3, BHLHE40, GRHPR, FAM162A, NEDD4L, SLC2A5, PLAC8, SLC37A4, NDST2, TIPARP, MT2A, ANKZF1, TGFB3, HS3ST1, RRAGD, GALK1, SLC2A3, BTG1, SAP30, SLC6A6, EDN2, PDK1, CITED2, BCL2, KDELR3, PPP1R15A, SULT2B1, ANXA2, MYH9, PGF, NOCT, ZNF292, EFNA1, MAFF, GCK, INHA, ERRFI1, GPC4, GPC3, FOS, IGFBP3, TPI1, ZFP36, COL5A1, ANGPTL4, VHL, SIAH2, PIM1, ATF3, PFKP, KIF5A, UGP2, S100A4, XPNPEP1, PPP1R3C, PFKL, PGM1, RBPJ, KLHL24, MIF, PGAM2, EXT1, DUSP1, ENO2, DPYSL4, CDKN1C, HK1, KLF7, HSPA5, CDKN1B, TKTL1, LARGE1, BRS3, HDLBP, GAPDH, GLRX, PAM, STBD1, HK2, AKAP12, B3GALT6, SRPX, PGK1, MAP3K1, PHKG1, EFNA3, CAVIN1, GPC1, KLF6, PNRC1, PLAUR, F3, ETS1, PPARGC1A, PDK3, P4HA1, ENO3, LALBA, SDC3, GCNT2, CSRP2, TPBG, VEGFA, ACKR3, HOXB9

Column: Table_5.xlsx-Sheet1-Gene_1
Caption: uploaded into the GeneMANIA database to construct the PPI network ( Figure 5A ; **Supplementary Table 5**)  Results of PPI network analysis  Click here for additional data file
Genes (204): BEX1, CXCL17, COL17A1, DCBLD2, STYK1, CSTA, EREG, CALHM3, GJB4, FOXQ1, DKK1, TRIM7, C6orf15, PRSS21, S100A7, KRT6A, CDC6, GPR87, GABRP, TMPRSS4, CYP2C18, SERPINB7, PPARG, PROM1, OCLN, TMC5, CYP4B1, C3orf52, MSLN, CYP4F12, SDR16C5, PPP1R1A, S100P, SLC6A20, KRT13, PI3, ONECUT2, SLC8A2, KLK7, MMP3, ABCC8, OASL, KLKB1, SNTG2, WNT7A, LAMA3, KRT5, GJB3, KYNU, LY6D, SPRR3, DEFB1, SCEL, IGSF9, ADAM28, CENPK, KRT15, CLCA2, FABP4, CDH3, CTSE, S100A2, LRP3, NMU, CHGB, TFCP2L1, KLK6, SLC9A2, APOBEC1, GADD45G, EPYC, CXCL6, TF, LRRC8E, IL22RA1, TGFB2, S100A14, SERPINB4, PITX1, RAB27B, RIC3, TNNT3, LEMD1, PERP, VGLL1, MUC17, MPZL2, ADM, SCG3, BCAS1, S100A8, MARCO, SLCO4A1, COL11A1, WNT5A, GJB5, ZBED2, SLC34A2, POU2F3, EHF, KLK11, PTPRR, DUOX2, EPHX2, CEACAM6, BCL11A, ANKRD22, CRYBA2, LAMB3, KLK10, SACK1A, SOX21, LIPH, DHRS9, PTGS2, IL1RN, MYO5C, COL10A1, ERN2, AKR1B10, CST1, ASAP2, KLK8, KRT6B, TRIM29, FGFBP1, CXCL5, PLAT, LYPD3, TRIM31, MXRA5, RHBDL2, C19orf33, CEACAM5, PTK6, CHST4, MUC16, SPRR1A, DSG3, GJB2, LCN2, IVL, TNNT1, SELP, CDH1, SLC2A1, ITGB8, CST6, SULT1E1, SYTL2, KRT14, HTR1D, GATA4, SFN, SPRR1B, CFB, SERPINB13, ST6GALNAC1, XDH, SERPINB5, CLDN18, SEC31B, KRT16, SULT1B1, CSF2, SH2D4A, PLAC8, TNS4, ITGA6, SPINK5, TSPAN33, GPRC5A, LAMC2, GPX3, TJP3, CLIC3, PCSK1, AHNAK2, CRP, ABCC3, B3GNT6, FGF17, FXYD3, CCL20, XAF1, MUC4, TSPAN1, SLC6A14, SERPINB3, GALNT14, KCNJ15, PIK3C2G, NFE2L3, SLC5A3, PSCA, CA12, KLF5, IL20RB, ALDH3A1, AGR2, SLPI, PKP1, SERPINB2, KANK4

Column: Table_5.xlsx-Sheet1-Gene_2
Caption: uploaded into the GeneMANIA database to construct the PPI network ( Figure 5A ; **Supplementary Table 5**)  Results of PPI network analysis  Click here for additional data file
Genes (228): IL1RN, LEMD1, HTR1D, PI3, GJB5, SFN, GPX3, GJB2, DCBLD2, PTPRR, KLK8, CXCL5, ERN2, KRT80, PTK6, GADD45G, LCN2, WDR72, KLK10, TRIM31, ZBED2, PPARG, TSPAN1, SERPINB5, WNT5A, EREG, S100A14, SH2D4A, B3GNT6, CHGB, SPRR1B, PITX1, CDC6, SPRR1A, AKR1B10, C5orf46, SERPINB3, LIPH, DEFB1, SCEL, FOXQ1, PKP1, FABP4, CHMP4C, ONECUT2, RHBDL2, MXRA5, COL10A1, MUC4, LRRC8E, CCL20, ADM, ANKRD22, SELP, C11orf86, BEX1, GALNT14, KRT13, CXCL6, IGFL2, LRP3, SLC5A3, TRIM29, S100A2, DUOX2, CLIC3, PSCA, SHANK2, TRIM7, CTSE, CENPK, KRT16, BCL11A, RAPH1, FGF17, COL17A1, EPHX2, EHF, IGF2BP2, CEACAM5, WNT7A, PIK3C2G, C6orf15, CXCL17, CYP4F12, KRT6A, SERPINB7, SCG3, KRT14, SLC2A1, SLC26A11, ASAP2, GPRC5A, LYPD3, TF, XDH, AGR2, SLC6A14, KANK4, MUC17, CYP4B1, NMU, GJB4, IL20RB, CRP, BEX2, IGSF9, CDH1, PKHD1, KLK6, CRYBA2, SNTG2, LCN6, FXYD3, PLAT, SAMD12, CST6, PDGFC, TGFB2, SLC29A4, GJB3, SLC8A2, CEACAM6, CST1, TMC5, SEC31B, PCSK1, ITGA6, GABRP, TSPAN33, S100P, FHIP1A, MARCO, MSLN, SYTL2, SPRR3, PADI1, SULT1E1, RAB27B, VSIG1, GATA4, KCNJ15, ABCC8, ADAM28, CALHM3, KLKB1, LAMC2, SULT1B1, IL22RA1, PROM1, STYK1, POU2F3, AHNAK2, GPR87, NFE2L3, KLK11, PERP, WFDC3, MUC16, LAMA3, CDH3, SERPINB13, C19orf33, SERPINB2, ITGB8, DSG3, ALDH3A1, MMP3, LY6D, S100A8, MYO5C, SERPINB4, SLC6A20, PROM2, SLCO4A1, S100A7, GALNT5, FRRS1, CA12, TMPRSS4, CHST4, SACK1A, PTGS2, MPZL2, ABCC3, TFCP2L1, KYNU, C3orf52, TNNT1, FGFBP1, BCAS1, SLC34A2, FMN1, SLPI, TNNT3, PCDH7, EPYC, CSTA, APOBEC1, CYP2C18, KRT15, PRSS21, ST6GALNAC1, KLK7, CFB, CSF2, KRT5, TNS4, COL11A1, CLDN18, ANLN, PLAC8, VGLL1, RIC3, SPINK5, DKK1, PPP1R1A, CLCA2, OCLN, OASL, SOX21, SLC9A2, KRT6B, SDR16C5, TJP3, XAF1, DHRS9, LAMB3
